Gene lists read by software from the paper's tables and supplementary files (Rummagene). Names were converted to human gene symbols, whatever the organism studied; row order is not kept.

Genes (624): RTTN INTS3 KRT15 ELF4 STX6 GXYLT2 CWC22 IQSEC1 FMN1 BBS12 ITGB2 FHIP1A PICALM RAB35 PDCD6 CADPS2 NAIP CDH4 ATOX1 LETMD1 TLR4 GAPDH CEP85 VPS13D TFAP2C KIRREL3 CCDC124 SPRY2 KRCC1 SUSD1 TMEM151B GAREM2 HDAC11 METRNL ATG3 AP3M2 FYB1 BLTP1 SPMIP3 ZYX GNG4 EVC RIGI RAC2 COG6 GTF2A1 CD300A STS PINK1 ERO1B TRIM8 RNF227 CPA3 BRD1 GLRX5 PSMA5 RRP8 TTC19 FGL2 SLAMF7 CALHM6 NPHS2 BAG5 KCTD6 USP37 RGS9 ANK3 ASPN PGAM1 UTP18 RNF34 FABP6 CCDC18 GLOD4 FCHO1 AKT1 MLF1 GABPB2 MAMLD1 CALM1 ZNF532 IKZF4 CD82 GPAT3 TMEM168 CNN1 MATCAP2 DMXL2 MRPS11 EIF5B NBDY UNC80 CLPB MED31 MBP PHKA2 PKHD1L1 ADD1 JAKMIP3 PITPNM3 ADAMTSL4 NOTCH1 CEP152 SCN8A NCLN PREP NYX OGA TEKTIP1 DTHD1 PDE6D ICOS ZBTB40 ALDH1A1 SNX19 SAMSN1 ARHGAP22 ARNT KDR EXOC3L2 MYCBP2 CDCA2 RBM3 PDLIM7 GTF2I WDR64 GFPT1 ZFYVE9 ADGRG3 MTDH MIER2 MRPL24 WAS FBRS TXN2 WIPF3 ILKAP LLGL1 SGSH LRRC23 DHX35 B9D1 ARHGAP5 CFP CELF6 ACVR2B PRUNE1 ACADVL LRRN3 PGK1 C3AR1 CACNA1D DYSF KIAA0513 CCNB1 SPIRE2 VTCN1 RASSF5 ADAMTS18 CRACDL TTC27 KIF4A GOLGA3 TFEC QTRT2 ABTB1 COG7 SCGB1A1 DYNLT5 PIP4K2B MAFB TAL1 TRA2A CSF3R MAD2L1 KDM4B ITPKC EPGN INTS4 DLG1 OR52B2 LITAF SRI SMC1A DHX58 ANKRD13D EPB41L3 ZNF592 ALOX15 ISCU TMEM134 THAP6 TM4SF5 SENP7 DIDO1 TBC1D8 TEX2 MAP7D1 TSLIG3C KIF7 CA11 HAS2 HS3ST6 DENND5A FRMD8 ITGB1BP1 MACROH2A1 PLPP2 SH3BP5L NOC3L ZRANB3 PLOD1 CPED1 DACH1 AVIL ALKBH5 TPM4 TBC1D10A PARG GATAD2A CFAP141 NTAN1 BAHCC1 KLHL20 TMEM26 SIL1 TSPAN7 PXN DERA FOXK2 SLA CCL2 CRLS1 SANBR NBEA CPO AGTR2 ZSCAN20 LASP1NB WNT9A INTS12 THAP9 UBA1 CEL GPI TMEM186 PDIA6 CYBRD1 TRIM56 SLC35G1 RAB3IL1 ST13 FOCAD RAB10 SYP ISCA1 CHCT1 SCYL3 RFFL RABAC1 TRIB2 CLDN20 UVRAG COX17 AQP9 CENPC TMLHE SQOR HS6ST1 CFHR5 STARD8 DHX33 PTX3 EIF4EBP2 SPOP SMUG1 NFAM1 PTMS IL13 LCK WNT11 SUSD3 EXOSC1 TSSC4 GGT5 PHF11 MYO16 APPL2 SNX6 ERCC4 BRIP1 STAM ARID3B CLDN1 FAM234B NACC2 COL23A1 SOCS1 ABCC3 TSGA10 SLC1A1 QRSL1 LMTK2 NSMCE2 UBE2D1 PEPD DGKD ELL EDNRB DLAT FCN1 SYTL3 TTC3 CCDC12 CAPN6 KDM1B MRPL13 VXN GP1BA ODR4 FGF23 DAB2 SMARCA2 PXDN VPS54 INSR MYO18A GRAMD2B LIMS1 EIF4EBP3 DAGLB SLC4A9 CORIN PAFAH1B1 MAP7 SYNPO TRIM17 ZCCHC14 HSD17B1 CCNQ TSN INPP4B MKNK1 MSR1 YME1L1 AGPAT1 HSF5 MAP2 SLC35B3 GOLGA7B THBS1 KCNK9 LHB SUPT5H TNS1 VASP SLC2A1 SLC16A10 SLC5A1 PRC1 SLC16A6 BSCL2 DDX42 PTGES THAP12 OLFM4 FANCD2OS LRBA FCRL3 NLRC3 GNG11 KPTN MICOS13 IQSEC2 HIPK4 SLC26A6 INSM1 ATM CTF1 CFAP20 RESF1 FLVCR2 GOPC CHMP3 CD200 RAB21 BCKDHB EMB DAAM2 RARS2 USP18 TASP1 NIBAN3 DEPTOR CLVS2 FBLN5 COPZ1 ARMCX2 SYNE1 MGMT KIF24 PALB2 ZNF696 CACUL1 POP7 ZFP36L2 CHCHD7 CYP2U1 PPP2R5C TGFA SLC28A3 FCGR3A FRMD4A IL5 P2RX5 OSBPL1A CAPN3 DDX17 CEBPA ATP10B GIN1 ACAD9 TFCP2L1 AKR1A1 TEX35 UCMA MCTP2 PFDN1 RAB20 RNF157 PARP12 SLC37A3 SEPTIN6 TMEM217 RAP1GAP2 BARD1 CMTM4 TTC13 MAP4K2 UBE2G2 SIK1 GUCA1B ANPEP CHST12 FAM120B ZNF750 MTURN MAPK1IP1L RXRA RUFY1 SYN1 ZNF333 NFIC ERRFI1 CCDC30 NDUFA7 DDX3X PHACTR4 HAS1 MED14 APPBP2 PLEKHA8 C1QTNF6 PTCH1 CCDC186 ZBTB7B GOLGA5 BUB1 PXDC1 DGKZ SLC20A2 CYTH4 NDE1 VIM CHIC2 SEC24A OTUD1 CNTN3 GFOD2 PKN3 STX1B SMG8 KIAA0825 ZSCAN29 KIF1C SDCBP S1PR1 TMX1 SOBP MAP1LC3A COPB2 MIX23 TH DIPK1A XKR8 BNC2 SACK1G POLR1F MORN3 PLB1 TNRC18 MED21 HYPK MSLN CFL2 CD48 KBTBD7 STRN DPY19L3 NUSAP1 POLG2 FUNDC2 FGF7 USP21 TOP2A SLC6A6 VPS35 GLMP ENPP3 ELFN1 BDH2 ACTN3 KIF6 HSPBAP1 GYS1 ADORA1 EQTN TLE3 MARCHF8 CBR4 SOX10 GSE1 MYO10 ZFP36L1 DIAPH3 DTL ZGRF1 TSNARE1 CEP55 RAVER1 BCL11B TUBA1A LYPD1 PCDHA13 TMPRSS9 INSIG2 PIGM TBC1D16 ARHGAP20 JADE2 HIF1A PGRMC2 LAT HSD11B1 TRIM10 KPNA2 CMSS1 LPIN1 TSPAN12 RBM34 FCHO2 ZNF646 NSUN2 H2BC5 APBB2 HTR1F TBX19 HEATR6 KCNJ16 CCL8 ALOX15B PSPH CACTIN CABP1 ISYNA1 TERB2 CD101 RUNDC1 BPGM EBF4 SLC2A3 ASPH ZNF277 NECTIN3 CAMK2G DMP1 PLEKHA6 RAB30 FAP DGKH ITM2C NTSR1 MBD1 RAB31 WDPCP FAM107B ZNF319 TANGO6 L3MBTL2 SOCS7 ZACN ATP8B2 RPS6KA1 RAP1A COMMD1 CENPF ATRNL1 FAM184B B3GALT9 FGR GASK1B RFWD3 MAOB BCL2 PM20D1 IL12B DNMT3A DZIP1 IQGAP3 NFX1 ELOA RUMY1 LARP7 CCDC25
Column: 40104_2026_1500_MOESM8_ESM.xlsx-Sa__PCIT_output-var1

Genes (570): ATOX1 TASP1 DAB2 RFFL SMC1A SUSD3 LRRN2 B9D1 GXYLT2 GAD2 MYO16 FCHO2 ISCU ARHGAP20 NDEL1 MRPL24 CCNB1 ZACN ISCA1 DIRAS3 TANGO6 ARHGAP5 GLRX5 MTDH SIK1 BDH2 CDCA2 LRRC23 LLGL1 POP7 FYB1 UBA1 SYN1 SLC1A1 ASPN L3MBTL2 ALOX15 NECTIN3 SOCS7 PLPP2 TMEM151B DLAT TMEM134 USP21 ZGRF1 SYNE1 DLG1 FOCAD ADD1 TUBA1A NFIC MICOS13 TXNIP SRI FBRS MYCBP2 CCNQ ZBTB7B CMTM4 ZSCAN20 PGK1 CRLS1 GABPB2 SPIRE2 TTC19 MORN3 APBB2 SPOP CNN1 TMEM26 INSIG2 ENPP3 CEL SDCBP TMEM222 SYP TFCP2L1 SNX6 PGAM1 SEMA3A EVC P2RX5 EPB41L3 RESF1 VPS54 HIP1R MYO18A HIPK4 TSPAN7 NAIP DDX42 AKR1A1 CEP152 FUNDC2 MATCAP2 MRPS11 F11 CNTN3 RNF34 GPAT3 ACADVL SMG8 SLC2A1 TBC1D16 CACTIN CFL2 MYO10 AGTR2 IL5 SCGB1A1 SOCS1 HSD17B1 RAC2 MIER2 ELF4 KBTBD7 KRCC1 TRIM17 PRUNE1 ODR4 RNF157 FAM184B RRAGC LPIN1 DTL NLRC3 PKHD1L1 ABCC3 TRIB2 CFP PXN GOLGA5 ASPH EQTN HSD11B1 ZBTB40 BAHCC1 CTF1 GNG4 GAREM2 ACAD9 ANKRD13D COMMD1 MED21 NR1I3 DTHD1 TNFRSF1A CADPS2 SLC16A10 STRA6 TRIM10 RARS2 COL23A1 KDR INSR PITPNM3 GFPT1 MACROH2A1 ALOX15B ATG3 MAD2L1 DYNLT5 MAPK1IP1L SAMSN1 DDX17 CCDC18 FGF23 DPY19L3 PLEKHA8 ZFYVE9 ADAMTS18 OSBPL1A TEKTIP1 KIF1C KRT15 TMLHE NSMCE2 GOLGA3 CA8 GPX3 MSR1 COPB2 ICOS DZIP1 MED14 RPS6KA1 TTC13 MAFB PLEKHA6 CEP55 HS3ST6 ILKAP KLHL33 CMSS1 MAP7D1 ALKBH5 POLR1F BCL11B SPON2 FMN1 LYST TPM4 BARD1 DHX35 THAP3 GPI B3GALT9 LARP7 AMMECR1 WDPCP NUSAP1 KDM1B RAB35 SGSH KPNA2 SLC2A3 BCKDHB PDE6D SH3BP5L RXRA PPP2R5C PM20D1 THAP12 MAP4K2 GTF2I DACH1 HP CA11 PTMS TTC28 COX17 INTS4 PDCD6 TMEM186 PKN3 RUMY1 LRBA GJA5 RAP1GAP2 STAM SEPTIN6 LRRC31 LYPD1 PRC1 PDHA1 AKT1 MRPL21 SANBR TRIM8 AQP9 PI4KA TNRC18 ZNF277 WNT11 LMTK2 LITAF USP18 GUCA1B ST13 CORIN ERO1B OGA ITGB2 ZNF592 MRPL13 PREP NOC3L EIF4EBP3 CCDC30 PHKA2 SMARCA2 UBE2G2 NTSR1 MAP7 INTS12 TMX1 ATP1A1 ANK3 IQGAP3 TEX35 CSF3R RABAC1 ZNF646 SPRY2 IQSEC2 POU2F2 VCAN MARCHF8 SLAMF7 XKR8 FAM234B TOP2A CFAP20 BPGM FANCD2OS CENPC UCMA QPRT DERA GIN1 MYLIP CWC22 INPP4B OR52B2 KIF6 ADARB1 EXOC3L2 PIGM BLTP1 USP37 CLPB STS ART3 YME1L1 CPED1 ZNF696 CD300A ATP8B2 VIM ARNT PEPD ATM CD200 KPTN SOBP OLFM4 MAOB DRD5 PSPH ARMCX2 ARID3B UTP18 SPP1 RFWD3 ZFP36L2 COPZ1 SLC26A6 CCDC12 CHIC2 SQOR PARP12 CCDC186 FLVCR2 RBM34 TTC27 AGPAT1 EIF5B HAS1 VXN SLC16A6 ZNF333 BBS12 C3AR1 RUNDC1 WAS PGRMC2 PXDC1 JADE2 SLC5A1 GP1BA LCK HIF1A DGKH TM4SF5 CBR4 PDE10A CLDN20 BSCL2 CFHR5 INSM1 CACNA1D NIBAN3 TSPAN18 VASP EXOSC1 BCOR RUFY1 DIAPH3 GLMP CCDC124 SPMIP3 VTCN1 LETMD1 TMEM168 ITM2C EBF4 CENPF HYPK VPS35 ZSCAN29 FHIP1A APPBP2 MSLN SCN8A RAB10 ZRANB3 HSF5 TXN2 TNIP2 SOX10 EMB PLB1 FOXK2 PSMA5 DMXL2 MMP9 ABCB8 RAB31 ZNF532 TSGA10 CFAP141 NTAN1 MAP2 NFX1 GFOD2 KLHL20 ANPEP IL13 ELL SEPTIN5 BRIP1 PAFAH1B1 ERG DHX33 TH SLC4A9 RIGI JAKMIP3 PTCH1 ELFN1 MIX23 CYBRD1 LAT TNS1 GLOD4 CDH4 GRAMD2B BUB1 DYSF MBD1 SENP7 NDE1 CPA3 KDM4B POLG2 FAM120B ITGB1BP1 NOTCH1 TMPRSS9 LIMS1 RTTN CHST12 CPO DEUP1 CACUL1 RBM3 FCGR3A ACVRL1 PARG SUSD1 IQSEC1 CHMP3 SLC35B3 SLC35G1 KIF4A NSUN2 MCTP2 ZCCHC14 CHCHD7 BRD1 CEBPA INTS3 TFEC SYTL3 GTF2A1 CCDC25 THAP9 PCDHA13 FBLN5 GATAD2A CAPN3 CASP4 ZNF319 GOPC KIAA0825 MAP1LC3A FLOT2 ZNF750 PLOD1 NDUFA7 THAP6 LHB ERRFI1 TMEM256 NPEPPS ERCC4 SIL1 PHACTR4 KIAA0513 GNG11 H2BC5 TGFA KIRREL3 MTURN DAGLB HEATR6 ALDH1A1 PXDN RGS16 RRP8 BAG5 EIF4EBP2 NBEA TBX19 EPGN ATRNL1 PALB2 CEP85 CAPN6 FAM107B S1PR1 COG7 SEC24A KIF7 RAB3IL1 CDC16 NBDY HTR1F RAP1A DIDO1 DGKD ZFP36L1 FRMD8 TAL1 TFAP2C LENG1 LASP1NB IKZF4 WDR64 EDNRB KIF24 TNFAIP6 BCL2 GOLGA7B HS6ST1 BNC2 PDIA6 AP3M2 SACK1G RAB30 COG6 SLC37A3 FGF7 RASSF5 TLE3 PIP4K2B DIPK1A MLF1 TTC3 KCTD6 CSF2RB WIPF3 PHF11 GAPDH FAP FABP6 QTRT2 CAMK2G TDRD5 SLC12A8
Column: 40104_2026_1500_MOESM8_ESM.xlsx-Sa__PCIT_output-var2

Genes (528): PDHA1 COPB2 TEKTIP1 C1QTNF6 SLC35B3 BCKDHB APPL2 ERG DLG1 MAFB HM13 TARS2 MBD1 SLC16A6 OR52B2 CEP55 BRIP1 ZFP36L2 CSF3R AOC1 BNC2 TMPRSS4 CPED1 COX17 POU2F2 FCRL3 NFAM1 CNN1 GTF2A1 MYCBP2 SLC20A2 MAP1LC3A SYNE1 SGIP1 ZCCHC14 APBB2 INSM1 DGKZ MLF1 TFCP2L1 MTDH DAB1 GNG11 KPTN SGSH VASP RBM34 BCL11B CHCT1 WNT11 SENP7 ZYX PGLYRP4 CAPN3 ASPH POLR1F KIAA0513 VPS54 EMP3 EVC TTC28 ZACN STRA6 INSR DMXL2 SPOP ITM2C DAB2 KDM4B TMEM222 CTF1 SPMIP3 FABP6 KDM1B NTSR1 ZFYVE28 BCOR LRRN3 PHKA2 ABCA13 CDH4 GUCA1B TFEC TRIB1 RUMY1 LYST TSPAN12 INTS4 RNASE10 CEP152 FGR ARHGAP22 VPS35 TM9SF4 WIPF3 ST3GAL3 TMEM26 NPHS2 TM4SF5 ITGAM HDAC11 TNRC18 CAMK2G FHIP1A PKHD1L1 RAB31 SEC24A PIGM GFPT1 ACTN3 CLDN1 ZNF592 SOBP SLC16A10 GPAT3 UBA1 S100A8 ERCC4 MACROH2A1 ELN AVIL CENPC CADPS2 TRIM8 SLC28A3 FBLN5 ACADVL AMMECR1 SPRY2 QTRT2 FYB1 GOLGA3 NACC2 TSSC4 CAMK1G ELOA MGAT3 DLAT SPIRE2 DIRAS3 FAM184B ITGB2 TTC19 DHX35 CDCA2 TSLIG3C ATP6V1B1 TTC27 TPM4 TMPRSS9 CHIC2 USP21 ZNF532 MICOS13 RAP1A TREML2 NPEPPS RAPGEF4 IL18 DEUP1 KBTBD7 RHBDD2 OLFM4 THAP12 DTHD1 EPGN TERB2 ZSCAN29 PSPH NLRC3 DYNLT5 MED21 C3AR1 IPO13 RASSF5 RARS2 GSE1 CEBPD ANK3 PLEKHA8 PITPNM3 SIK1 DGKD ARNT STRN ZFYVE9 STARD8 IQSEC2 CCDC25 ACVR2B DERA CLPB RESF1 WAS FOCAD ARHGAP20 HTR1F MTURN ITGB1BP1 BRD1 STX1B DNMT3A AGPAT1 CEBPA RBM3 UTP18 TUBA1A GOPC DMP1 CELF6 PIP4K2B FGF7 POLG2 NR1I3 LLGL1 LITAF ZRANB3 LRBA MCTP2 NBDY LMTK2 MAPK1IP1L MYO10 PXN CD48 SEPTIN6 ECE1 SOCS7 GLOD4 GTF2I SLC2A3 THAP6 LPIN1 SMC1A LETMD1 WDR64 EIF4EBP2 BARD1 SLC37A3 CHRM3 TBC1D8 ATM PRC1 EWSR1 WDPCP TEX35 AP3M2 FLVCR2 PALB2 HSD11B1 CD101 DHX58 FAM120B SNX6 TMEM186 KIF7 CACUL1 FH RAC2 DZIP1 NYX IGF2R FLOT2 TNKS2 GRAMD2B EBF3 CD300LB MED14 TSN AKAP6 RAVER1 TRPC5 HIPK4 ERRFI1 RGS9 PAFAH1B1 UCMA ADAMTSL4 MAOB ASPN TASP1 ZBTB7B TBC1D16 GOLGA5 UNC80 MSR1 CACTIN SOCS1 BDH2 KCNJ16 RAPGEF6 GFI1B CPA3 SUSD1 MKNK1 CCNQ FOXK2 CYBRD1 EQTN HS6ST1 TGFA CHRNA10 SCGB1A1 COG7 DYSF INTS12 SEPTIN5 UBC ALDH1A1 ISYNA1 KREMEN1 CBR4 RRP8 MAP2 DDX42 FAM107B MAMLD1 OGA PM20D1 RFFL ODR4 SMARCA2 BCL2 CFHR5 CCDC18 KIF6 ATRNL1 TTC3 NDUFA7 PCDHA13 VIM TOP2A HSPBAP1 SANBR XKR8 RIGI HS3ST6 KIF1C SLC1A1 ARID3B FUNDC2 ADGRG3 PARP12 B3GNT5 LYPD1 PINK1 LARP7 IKZF4 CRACDL GATAD2A PEPD DIPK1A PRDM9 PGRMC2 RNF157 ATG3 FAP INTS3 ATP10B RXRA CACNA1D DIAPH3 SEZ6 UBE2D1 THBS1 CHCHD7 DIDO1 IQSEC1 PTX3 FAM234B IL5 TLE3 CEP85 PFDN1 MARCHF8 ZGRF1 MAP4K1 KIF4A MGMT VPS13D NTAN1 GAD2 OTUD1 ADAMTS18 SCARF2 EIF5B RAB21 SDCBP USP37 RTP2 PSTPIP2 UVRAG CEL PLOD1 PLB1 TNFAIP6 IQGAP3 HYPK NDEL1 EMB KIAA0825 EDNRB BUB1 INSIG2 MRPL13 MYO18A COG6 LCK CD300A RTTN ZBTB40 DHX33 SELP CSF3 DRD5 BAHCC1 QPRT SEMA3A MIER2 PDCD6 GABPB2 FCGR3A CA11 TMX1 FANCD2OS L3MBTL2 SMG8 HIP1R NSUN2 MYO16 ABCC3 RAB20 CHMP3 PTMS TRA2A GIN1 EBF4 RAB35 TSGA10 ALOX15 KLHL20 MAP7 MYRFL THBD CWC22 ZNF277 FMN1 GGT5 TSNARE1 SIL1 STS JADE2 CCL8 TNS1 NOTCH1 KIRREL3 ALKBH5 ILKAP CNTN3 RNF34 IL13 RRAGD BBS12 H2BC5 MRPS11 SQOR NFX1 RUNDC1 MMP1 ATOX1 DDX3X APPBP2 GPI PGK1 HEATR6 KPNA2 SYNPO KRCC1 EPB41L3 SYP ELF4 RPS6KA1 RAB30 LENG1 RFWD3 CENPF UBE2G2 YME1L1 GLRX5 GXYLT2 DGKH PARG MATCAP2 SLC6A6 CMSS1 FBRS MIX23 PLPP2 DTL QRSL1 SCN8A ZNF646 ELL HAS2 AGTR2 SH3BP5L CELSR2 FCHO2 DACH1 CCNB1 ZSCAN20 SDS MRPL24 GASK1B CLVS2 HSF5 AKR1A1 P2RX5 NDE1 TANGO6 KIF24 STAM CCDC186 PDE6D GFOD2 ARHGAP5 RAP1GAP2 B3GALT9
Column: 40104_2026_1500_MOESM8_ESM.xlsx-P__PCIT_output-var1

Genes (485): CNN1 STS PHF11 TSLIG3C DDX17 YME1L1 MBD1 MRPL21 RNF157 FUNDC2 SCARF2 PKHD1L1 NTAN1 GTF2A1 IL13 IQGAP3 MYO18A TFEC MAP2 EDNRB TFCP2L1 NAIP NTSR1 ADAMTSL4 DIPK1A NBDY LYST SEMA3A FCHO2 COX17 ALDH1A1 WDR64 COL23A1 MAP7 PTX3 DLG1 TOP2A RAB21 CTF1 SLC6A6 ZNF532 ERG LAT IPO13 ABCC3 GFOD2 EWSR1 DDX3X CFAP20 DAB2 LCK MRPL24 TMX1 ATM PRC1 NLRC3 TRPC5 POU2F2 FBRS ASPN GNG11 CNTN3 TRIM8 DLG2 SGIP1 ATP10B ODR4 BPGM ACVR2B TANGO6 ZNF277 TTC3 POLR1F HIP1R CCNB1 ICOS LRRN2 GPI ACADVL CA8 CAMK1G RPS6KA1 BAG5 CELF6 CHIC2 AGPAT1 UBA1 TSN CD101 GP1BA BCKDHB EIF5B LIMS1 FAM184B TREML2 TMEM217 USP21 EXOC3L2 STRA6 DIRAS3 TDRD5 FLOT2 SMC1A MGAT3 MCTP2 HSD11B1 TSPAN7 SOBP FGL2 CEP85 HM13 OTUD1 NFAM1 IFNGR1 DTL RAB35 MAP7D1 MKNK1 CD300A CSF3R TNRC18 PARG MMP9 APPL2 ZFP36L2 KBTBD7 SUPT5H MAP4K1 KIF7 CEP55 NR1I3 INSM1 LENG1 DYSF APBB2 QTRT2 TMEM151B WIPF3 LRRC31 MLF1 ADGRG3 F11 DRD5 CACTIN LHB RASSF5 TGFA CBS CEL CACNB2 XKR8 KIF4A PXN MSR1 PDCD6 INTS4 ZRANB3 QRSL1 MAOB SCN8A CDCA2 FOXK2 TRIB2 LRBA TPM4 SDS CMSS1 OLFM4 IGF2BP2 H2BC5 PITPNM3 RAP1GAP2 TLR4 ANPEP DIDO1 PGK1 DHX33 FANCD2OS DEUP1 DYNLT5 RAPGEF6 GOLGA3 RAVER1 PEPD LMCD1 CELSR2 ATOX1 MAP1LC3A MATCAP2 RTL9 IQSEC2 RGS9 WNT9A IKZF4 SYNE1 EIF4EBP3 DZIP1 CCDC18 TRIB1 CACUL1 TASP1 RARS2 MIX23 SPP1 RGS16 SLC20A2 GOLGA7B RXRA EPGN CHMP3 VCAN ARID3B ZCCHC14 SQOR KIF1C CWC22 SELP UTP18 OR52B2 MYO10 TTC27 DMP1 ALKBH5 RRAGD SLC28A3 PTGDS ARHGAP22 POLG2 PLEKHA8 NOTCH1 MMP1 TSGA10 BARD1 STARD8 CDH4 BAALC KLHL20 CNTFR SEC24A GLOD4 CEP152 RUFY1 INTS3 SPRY2 AVIL ANK3 KPTN MTURN JADE2 SMG8 FGF7 CLEC12A CD200 PCDHA13 NSMCE2 ZSCAN29 ZFYVE28 INSIG2 TSPAN18 BAHCC1 SPMIP3 THAP12 CENPC RNASE10 DACH1 AKAP6 RAB3IL1 MAPK1IP1L CLDN1 RAB30 MRPL13 ZBTB40 TNS1 PDHA1 KIF6 TARS2 NYX PGRMC2 RAP1A ZBTB7B AXDND1 ST13 THBD GSE1 CLPB NSUN2 DAAM2 FMN1 CENPF RTTN ARHGAP5 PREP DMXL2 SLC2A3 TSPAN12 DAB1 SOCS7 SCGB1A1 ASPH CAMK2G SOCS1 KDM1B B3GNT5 GATAD2A TMEM186 CHRNA10 SANBR CBX4 ZGRF1 SNX6 CFHR5 OSBPL1A ZACN STAM RFFL ART3 EQTN LLGL1 TTC13 RUMY1 PIGM BBS12 NFX1 LPIN1 MYCBP2 MYO16 EMP3 TMEM256 OR2AE1 USP37 SMARCA2 NPEPPS GOPC SLC35B3 SGSH EVC DHX35 WNT11 FAP ISYNA1 PARP12 CASP4 BLTP1 CPED1 SIL1 BRIP1 NDUFA7 LMTK2 GTF2I GYS1 CHRM3 IL5 CFAP141 COMMD1 TTC28 CCDC25 S100A8 TBC1D10A ARHGAP20 IGF2R BSCL2 CEBPA BCOR CBR4 PTMS MTDH GRAMD2B GASK1B CYBRD1 TNFAIP6 RAB20 RFWD3 NECTIN3 VPS54 VPS35 FRMD8 ERRFI1 DNMT3A FOCAD DGKH RAC2 MARCHF8 UBE2G2 GAD2 EPB41L3 KRT78 BDH2 CPA3 FFAR2 TSNARE1 CAPN3 TTC19 HSF5 SRI CCDC12 CCDC124 LRRN3 CACNA1D RAPGEF4 EBF4 TRIM17 SLC2A1 INTS12 FABP6 JAKMIP3 TBC1D8 EMB DIAPH3 RTP2 FAM120B PLOD1 HYPK PHKA2 ALOX15 HIPK4 PLB1 KPNA2 PTPRE FAM234B PINK1 SUSD1 SH3BP5L GXYLT2 QPRT VPS13D MYRFL PXDC1 CD300LB DTHD1 MED14 KIRREL3 GPAT3 AMMECR1 HTR1F ODC1 NUSAP1 MGMT PSPH PGLYRP4 EBF3 NDE1 COG7 WDPCP FLVCR2 HEATR6 ABCA13 LYPD1 ITGB2 NDEL1 OGA CCDC186 COPZ1 ITM2C CCL8 ZNF750 FBLN5 GIN1 ELN BNC2 ZNF592 CEBPD ADAMTS18 TM4SF5 SLC16A6 RBM34 SPIRE2 CA11 MAMLD1 TBC1D16 TEX35 ZFYVE9 RRP8 RUNDC1 AGTR2 RNF34 DGKD NMRK1 SIK1 WAS BCL11B PSTPIP2 UBE2D1 UCMA CSF3 PIP4K2B
Column: 40104_2026_1500_MOESM8_ESM.xlsx-P__PCIT_output-var2

Genes (663): CFAP20 ZNF592 LETMD1 DHX35 DLAT CMTM4 TTC27 APBB2 PITPNM3 CFL2 PCDHA13 GATAD2A SLC6A6 TPM4 ERCC4 NSMCE2 ALKBH5 GLRX5 CBS LYST MAP7 F11 PRC1 ZNF750 INSIG2 CCDC25 PDE6D SRI TSPAN7 GP1BA TMLHE POLR1F TNS1 TRIB2 FAM107B TEKTIP1 ATP10B DYNLT5 ADD1 FBRS CEP55 KRCC1 MED14 PLEKHA6 DGKH VIM DIRAS3 CEP152 EXOSC1 MYCBP2 NLRC3 AKR1A1 MMP9 RNF227 TFAP2C C1QTNF6 MRPL13 GJA5 MAOB NFX1 ERO1B CCDC186 POU2F2 POLG2 KRT15 MORN3 RAB31 ICOS THAP6 DZIP1 TRIM8 THAP3 GOLGA3 SLC35B3 CEL COPZ1 PRUNE1 ASPH FGL2 RAB35 RBM3 EIF4EBP3 ZCCHC14 EBF4 TBC1D8 TMEM222 MED31 RPS6KA1 UBA1 BLTP1 POP7 GLMP SLC26A6 RAP1GAP2 CAPN6 SEPTIN6 SLC37A3 ELL TSLIG3C STRN ISCU NDE1 B9D1 MAMLD1 SLC1A1 MAP4K2 TMEM256 LRRN3 CLDN20 MAP2 FBLN5 BRIP1 KIRREL3 CPED1 MAFB AGTR2 RAB10 QTRT2 GAD2 ADAMTS18 HAS1 SPMIP3 TTC28 SCGB1A1 FCHO2 UBE2G2 IKZF4 UNC80 LHB LIMS1 SAMSN1 CWC22 BRD1 SLAMF7 SGSH ISYNA1 TSNARE1 EVC MRPL24 CORIN AGPAT1 GOPC SLC2A1 MACROH2A1 RNF34 SLC28A3 NCLN NSUN2 ELF4 SYNPO BPGM COL23A1 CENPC PTCH1 BARD1 ATM TH HIPK4 QRSL1 MGMT THAP12 GAPDH CAPN3 FGF23 DACH1 PARP12 CALM1 SEC24A TFEC HSD17B1 VPS54 CDC16 TTC3 PLB1 SYP GSE1 TRIM56 FAP ATRNL1 SMARCA2 STARD8 DNMT3A FUNDC2 ZFP36L1 PDIA6 HSF5 ODR4 SIK1 LLGL1 SUSD1 JADE2 VCAN WNT11 CFAP141 PSPH ZRANB3 IL5 INPP4B PICALM KIAA0825 DIPK1A NFAM1 TMEM168 RAP1A RAVER1 PGAM1 GFOD2 QPRT IQGAP3 CNN1 SOBP PARG GOLGA5 HDAC11 PKN3 RRP8 NOC3L ART3 CPO TGFA RBM34 KLHL33 ZNF319 ZNF333 LRBA SLC16A6 KIF6 CLVS2 CLDN1 ZNF277 COMMD1 NOTCH1 BNC2 TXNIP PTMS RAB21 OSBPL1A EIF4EBP2 SNX19 ACADVL NAIP DTL MTURN TNRC18 CFHR5 SLA SH3BP5L MICOS13 CCDC30 TASP1 CNTN3 ZSCAN29 SCN8A NFIC USP21 MIX23 LYPD1 TRIM17 CA8 CFP EDNRB GOLGA7B ASPN FANCD2OS STAM FGF7 RFFL NDEL1 DIDO1 CCNQ TSSC4 DEUP1 JAKMIP3 ZBTB7B RASSF5 USP37 CHCHD7 ANK3 BCL2 PALB2 TAL1 ZBTB40 TXN2 MKNK1 NPEPPS CACUL1 MAP7D1 RTTN LPIN1 FAM184B XKR8 ZNF532 STS ABTB1 VPS35 SPP1 PXN GRAMD2B SLC2A3 ELOA CLPB MCTP2 FLOT2 NACC2 ZFYVE9 B3GALT9 AKT1 GNG11 P2RX5 DDX42 MARCHF8 SOCS1 FAM120B BUB1 ACVRL1 LARP7 KCNK9 HTR1F WAS GPAT3 TNIP2 DERA EMB IQSEC1 PKHD1L1 ARID3B SYTL3 SMG8 CEBPA PXDC1 CSF3R NBDY TSGA10 PLPP2 INSR DTHD1 MIER2 TBC1D10A PI4KA SYNE1 DHX58 CHMP3 SANBR RUNDC1 ISCA1 PPP2R5C ALOX15 GFPT1 FH SPIRE2 SPRY2 SENP7 OLFM4 RXRA ATOX1 CTF1 GAREM2 SQOR DDX17 SCYL3 CEP85 CD300A CASP4 DIAPH3 HS6ST1 CALHM6 CRLS1 MAP1LC3A SACK1G ZSCAN20 ITGB1BP1 CABP1 APPBP2 CDH4 DLG1 YME1L1 IQSEC2 KCTD6 ILKAP LASP1NB ITGB2 THBS1 VTCN1 PHF11 IL13 CCL2 TRIM10 TMEM186 MTDH FMN1 FYB1 RAB20 ALOX15B PIP4K2B WDPCP SDCBP STX6 CBR4 NTSR1 ADGRG3 GUCA1B ACAD9 ZNF646 TBC1D16 CAMK2G KBTBD7 ALDH1A1 CHST12 ZFP36L2 KIAA0513 MSR1 PLOD1 MBD1 AP3M2 DPY19L3 ITPKC LCK TTC19 PIGM ANKRD13D ARHGAP20 BCKDHB SUSD3 CDCA2 TTC13 LRRC31 INTS3 FHIP1A FRMD8 ZNF696 COPB2 KIF4A TLE3 SUPT5H PDLIM7 CYP2U1 KIF24 PM20D1 CACNA1D TBX19 DAGLB TNFRSF1A MRPS11 BAHCC1 PTX3 PLEKHA8 AVIL ERRFI1 VXN RARS2 MLF1 GPI ARMCX2 RAB30 RAB3IL1 APPL2 NIBAN3 ADARB1 GABPB2 WDR64 NDUFA7 HSD11B1 NECTIN3 NYX PREP HSPBAP1 EXOC3L2 PTGES TUBA1A PSMA5 DHX33 RUFY1 AQP9 HS3ST6 KIF7 PDE10A PXDN UBE2D1 UVRAG SMC1A RUMY1 ACVR2B NR1I3 ABCB8 CCNB1 ARNT SLC12A8 GGT5 CD48 CENPF CHCT1 MBP COX17 DEPTOR INTS12 RABAC1 ZYX SYN1 H2BC5 SEMA3A TANGO6 SLC16A10 DGKD LRRN2 RTL9 SNX6 TMPRSS9 ARHGAP5 PAFAH1B1 FCRL3 ACTN3 CADPS2 PDHA1 VASP GNG4 ELFN1 RNF157 WIPF3 KPTN RAC2 ST13 KLHL20 HEATR6 BDH2 HYPK MYO18A PFDN1 TRA2A CSF2RB ABCC3 INTS4 SLC5A1 RIGI VPS13D PEPD CCL8 ANPEP BAG5 BCL11B PGRMC2 ITM2C USP18 INSM1 STX1B RGS16 GYS1 FOCAD DYSF SOCS7 METRNL THAP9 FLVCR2 SLC35G1 OTUD1 SLC20A2 GLOD4 FCGR3A LMTK2 FGR CYBRD1 RFWD3 UTP18 TSN CMSS1 DGKZ SOX10 KDM4B ERG EIF5B HAS2 C3AR1 SEPTIN5 ADORA1 SLC4A9 CCDC12 TMEM134 BSCL2 MYO16 MAD2L1 FRMD4A DAAM2 UCMA MED21 SMUG1 HIP1R NBEA CA11 MAPK1IP1L COG6 S1PR1 EPB41L3 DENND5A AMMECR1 KDR PHACTR4 ZGRF1 LITAF OR52B2 PDCD6 TSPAN18 CELF6 COG7 LAT EQTN LRRC23 DMXL2 ATP1A1 NUSAP1 TM4SF5 ENPP3 TFCP2L1 NTAN1 MSLN ARHGAP22 L3MBTL2 KPNA2 TEX35 ATG3 PINK1 GIN1 CRACDL SIL1 GTF2A1 DRD5 FAM234B TNFAIP6 CPA3 GXYLT2 BBS12 TMX1 CCDC18 DAB2 TOP2A RRAGC GASK1B TMEM26 GPX3 CACTIN GTF2I ADAMTSL4 HIF1A LENG1 RESF1 BCOR FOXK2 CD200 TMEM217 MATCAP2 OGA TMEM151B ATP8B2 SPON2 EPGN FABP6 KDM1B ZACN KIF1C PGK1 PHKA2 SPOP CCDC124 MYO10 FCN1
Column: 40104_2026_1500_MOESM8_ESM.xlsx-Sa__Network_Statistics-name

Genes (587): MYO16 BCL11B CCDC18 ADGRG3 BNC2 TBC1D10A SRI SOCS1 TMEM256 CBX4 BDH2 TMEM186 NBDY ZFP36L2 PEPD SMARCA2 ZNF532 FABP6 ICOS AGTR2 P2RX5 CPA3 SLC6A6 KDM4B PINK1 GFPT1 AXDND1 FCHO2 SOCS7 NDEL1 ZNF592 RAB35 THAP12 LYPD1 CD300LB IL5 FCGR3A PARG TNS1 PRDM9 ZFYVE9 TRIM17 TSPAN12 BAG5 ARHGAP20 SELP DYSF PTGDS SQOR SH3BP5L ZSCAN29 INSM1 LRRN3 SIL1 PREP DZIP1 NR1I3 CMSS1 COPB2 RAB21 SLC16A10 COX17 NMRK1 GPI TREML2 ABCC3 MIER2 MRPS11 STX1B SCARF2 RGS9 ZBTB7B STS PGLYRP4 FBLN5 CCDC124 SUSD1 LAT CEP152 PALB2 WDPCP FFAR2 NLRC3 MYO10 OR52B2 DLG1 SPIRE2 CLVS2 LMCD1 TBC1D16 CEBPA CLEC12A H2BC5 TTC27 PLOD1 PLEKHA8 FCRL3 STRA6 CHRM3 VPS35 PKHD1L1 MCTP2 CHRNA10 EPGN PLB1 TDRD5 ZNF277 ART3 FGR LIMS1 GAD2 TFEC RBM34 ATP10B CACTIN LRBA B3GALT9 TRA2A PTPRE DDX3X DRD5 MAP4K1 INSIG2 MTURN CCDC25 EQTN DACH1 IFNGR1 BLTP1 DAB1 RGS16 YME1L1 TMX1 RAP1A KIF1C MIX23 RUMY1 UTP18 PITPNM3 UNC80 FH MAMLD1 FLOT2 RUFY1 PM20D1 IL13 CLPB GOLGA7B THAP6 SENP7 IL18 PCDHA13 FAM234B C3AR1 TEKTIP1 MRPL21 TRIB1 DAB2 CELF6 MMP9 LARP7 GASK1B MATCAP2 EIF4EBP2 COL23A1 EXOC3L2 POU2F2 GOPC CCDC12 HEATR6 SANBR FAP FYB1 DDX17 CLDN1 COMMD1 TERB2 HAS2 ERG S100A8 BUB1 GABPB2 PSPH OSBPL1A WIPF3 CEBPD CFHR5 NPHS2 SIK1 UBA1 SMC1A MRPL24 FAM184B AKAP6 LHB APBB2 SLC35B3 MRPL13 MED14 CNN1 RRAGD NSMCE2 IGF2BP2 MYO18A KIF24 UCMA TSPAN7 RXRA HYPK TMEM151B GNG11 NTAN1 NSUN2 RESF1 BCOR KIAA0825 ECE1 ELOA ST3GAL3 ZNF750 EBF3 BAHCC1 BPGM EMB BSCL2 MBD1 TSPAN18 COG7 NFAM1 XKR8 USP37 ZACN RTTN ARHGAP5 TMPRSS4 ODC1 F11 WNT11 DIAPH3 RUNDC1 DGKD KIRREL3 PAFAH1B1 ADAMTSL4 PDE6D COPZ1 PSTPIP2 TNFAIP6 RRP8 INTS12 SPMIP3 TARS2 TGFA VPS13D SLC28A3 SUPT5H EIF5B MSR1 CNTFR DHX58 ITGB2 CD300A ITGB1BP1 KRT78 DHX33 HDAC11 PIP4K2B NOTCH1 PGK1 NPEPPS AGPAT1 SPOP WDR64 SOBP ELN HSF5 SLC1A1 DYNLT5 VPS54 FANCD2OS CCNQ TANGO6 ATP6V1B1 FBRS MLF1 DIPK1A GLOD4 CENPC STAM GRAMD2B NDE1 RAVER1 GXYLT2 MACROH2A1 NECTIN3 PLPP2 B3GNT5 RIGI SDS IPO13 CFAP20 TRIM8 PXN TPM4 BAALC THBD IKZF4 NACC2 ABCA13 CAMK1G NUSAP1 OLFM4 CAMK2G IQSEC2 ZNF646 HSPBAP1 GPAT3 ZCCHC14 CHCT1 CELSR2 DGKH TM4SF5 MAP1LC3A GTF2I SLC16A6 RAB20 ACVR2B ARNT EDNRB GSE1 TSLIG3C MAP7 GTF2A1 RAPGEF4 SPP1 ANPEP GOLGA5 CASP4 MAPK1IP1L ADAMTS18 RNASE10 ATOX1 MYRFL STARD8 POLR1F CSF3 IQSEC1 RAC2 CHCHD7 BCL2 HSD11B1 PTX3 EBF4 CA11 LENG1 TNRC18 ZYX TM9SF4 MAFB GLRX5 ALKBH5 CACNA1D CEP55 RAB3IL1 KCNJ16 AVIL CCDC186 DMXL2 NAIP RNF157 VIM ZFYVE28 ANK3 BARD1 ATM TSGA10 SLC37A3 PTMS HTR1F CADPS2 NFX1 ALOX15 TRPC5 VASP CHIC2 KPTN LRRC31 SEPTIN6 DTHD1 OTUD1 GGT5 ACADVL RTL9 CPED1 UBE2D1 RFWD3 LMTK2 KDM1B PHKA2 AKR1A1 CA8 CCNB1 USP21 CACUL1 GIN1 CRACDL CNTN3 SEC24A DLG2 KBTBD7 NDUFA7 ITGAM QPRT UBC JADE2 MYCBP2 NYX FMN1 OGA MAP7D1 NTSR1 TEX35 FOXK2 SYP RFFL SCN8A PFDN1 TSN ZGRF1 ARID3B RASSF5 ILKAP LETMD1 ARHGAP22 MMP1 CACNB2 SMG8 ZBTB40 CYBRD1 MKNK1 CCL8 MAOB KIF6 CDH4 MGMT MARCHF8 L3MBTL2 WAS DEUP1 KIAA0513 SLC2A3 SLC2A1 BRIP1 QRSL1 GFOD2 HIP1R AMMECR1 EIF4EBP3 ZSCAN20 GOLGA3 UBE2G2 RNF34 CD101 HIPK4 KPNA2 SYNE1 BCKDHB JAKMIP3 SYNPO TMEM217 PRC1 ALDH1A1 SEZ6 QTRT2 DIRAS3 TRIB2 ERRFI1 TTC3 GUCA1B APPBP2 STRN TFCP2L1 RAPGEF6 ATG3 PDHA1 PIGM DMP1 ASPH FAM120B GFI1B MTDH PXDC1 ODR4 CHMP3 KLHL20 FUNDC2 RTP2 HS3ST6 FOCAD SPRY2 INTS4 RAP1GAP2 IQGAP3 PARP12 GATAD2A CEP85 KIF4A RAB30 DNMT3A CSF3R TTC13 SGSH APPL2 HS6ST1 PGRMC2 SDCBP TNKS2 CDCA2 PDCD6 THBS1 RPS6KA1 LPIN1 TOP2A BBS12 SLC20A2 EWSR1 MED21 IGF2R TSSC4 DIDO1 SNX6 LCK DTL LYST TTC19 TSNARE1 ISYNA1 CEL CTF1 CWC22 RAB31 DDX42 GYS1 ASPN CAPN3 SGIP1 CD200 BRD1 FLVCR2 OR2AE1 PHF11 KIF7 INTS3 TTC28 VCAN SEMA3A LLGL1 SCGB1A1 CBR4 ITM2C TASP1 TUBA1A HM13 FGL2 FGF7 GP1BA MAP2 MGAT3 KRCC1 TMEM26 RBM3 AP3M2 EMP3 FAM107B CENPF DAAM2 TLR4 EPB41L3 TBC1D8 POLG2 LITAF RARS2 MICOS13 ZRANB3 EVC DHX35 DLAT
Column: 40104_2026_1500_MOESM8_ESM.xlsx-P__Network_statistics-name

Paper: PMC13628968 (part 2 of 2)
